Paper: PMC10542863
Source: Rummagene, which extracts columns of genes from supplementary tables. Genes are given as human symbols even where the study used another organism, and not in the table's order.

Column: v319.xml-Table_2-Protein
Genes (6): BCL2, GAPDH, ORAI1, STIM1, TRPC1, TRPC3
